Gene lists read by software from the paper's tables and supplementary files (Rummagene). Names were converted to human gene symbols, whatever the organism studied; row order is not kept.

Genes (5): CLIC1 PRB3 C6orf47 BAG6 GPANK1
Column: materials-15-03219.nxml--Designation_of_Cylinder
Caption: concrete mixes at the rupture point, considerably enhancing the ductility of concrete shown in **Table 6**  Axial behavior of unconfined concreteG1G2G3G4G5G6

Paper: PMC9100502
